Paper: PMC6033331
Source: Rummagene, which extracts columns of genes from supplementary tables. Genes are given as human symbols even where the study used another organism, and not in the table's order.

Column: v1.xml-Table_1-Unnamed_18
Genes (17): ADCY3, CCDC69, CCR6, CXCR6, HLA-DQA1, HLA-DRB1, IL23R, KCNQ2, LSAMP, NFKBIZ, NOTCH2, PTGER4, SNX20, TBCK, TNC, USP25, ZNF649
